Paper: PMC9393245
Source: Rummagene, which extracts columns of genes from supplementary tables. Genes are given as human symbols even where the study used another organism, and not in the table's order.

Column: Datasheet1.docx-1-Gene
Caption: Click here for additional data file
Genes (29): EIF4E, EIF4A1, NSUN2, NUDT4B, EIF4E1B, NCBP1, LARP1, EIF4E3, LSM1, EIF3D, NUDT4, SNUPN, NUDT16, NUDT3, EIF4E2, CYFIP1, DCP2, GEMIN5, DCPS, AGO2, NCBP3, NUDT11, EIF4G3, NCBP2L, IFIT5, WDR4, METTL1, NUDT10, NCBP2

Column: Datasheet1.docx-2-id
Caption: Click here for additional data file
Genes (24): IFIT5, NUDT16, SNUPN, WDR4, EIF3D, DCPS, EIF4A1, NUDT3, DCP2, EIF4E, LSM1, NUDT10, NCBP1, NUDT11, METTL1, EIF4E3, CYFIP1, NCBP2, EIF4E2, EIF4G3, GEMIN5, NUDT4, LARP1, NSUN2

Column: Datasheet1.docx-3-id
Caption: Click here for additional data file
Genes (7): IFI44, HLA-DQB2, GADD45A, AJAP1, INPP4B, PDK4, PPP1R1A
